Paper: PMC12665890
Gene lists read by software from the paper's tables and supplementary files (Rummagene). Names were converted to human gene symbols, whatever the organism studied; row order is not kept.

Column: Supplementaryfile1.xlsx-1_RNAmut_index_SNV_Indel-RNAmut_index_SNVs
Genes (111): PTEN, PAX5, SF3B1, ABL1, SF3B2, KRAS, STIL, SOCS2, SH3BP5, RUNX1, CBL, MDC1, NRAS, ASXL1, NLRP8, CBLB, TP53, JAK2, NCOR1, ERG, BACH2, LST1, RB1, TCF3, CDKN2B, EZH2, EBF1, DUX4, CCND2, IL2RB, KMT2A, NF1, SIRT1, FLT3, EGFL7, TAL1, CARD8, NT5C2, NLRP3, CRLF2, BCR, EED, CREBBP, PHF2, BCOR, TAL2, CSF1R, EML1, CHD3, IKZF1, TET2, HIPK1, IL3, CHD4, ABL2, CTCF, SH2B3, BCL11B, JAK3, LMO2, ARID2, PHF6, KAT6B, HDAC1, USH2A, TYK2, CDKN2A, FGFR4, IL7R, LRBA, ZNF384, WT1, MEF2D, GATA1, DUSP6, ADGRL2, ARID1A, EPOR, PBX1, ZRSR2, ETV6, NSD2, BRAF, TLR5, IKZF3, RUNX2, JAK1, ASXL3, BRD8, PDGFRA, CHD2, ATM, KMT2D, CARD11, NOTCH2, KIT, HLF, NOTCH1, SF3B3, GATA3, NUP214, TET1, PDGFRB, CSF3R, IKZF2, PTPN11, SETD2, EP300, FBXW7, SUZ12, HIPK2

Column: Supplementaryfile1.xlsx-2_RNAmut_results_SNV_Indel-Gene
Genes (16): PTPN11, NSD2, NRAS, KRAS, FLT3, ZEB2, TP53, CREBBP, IKZF1, NF1, TCF3, ETV6, CSF3R, DUX4, ATM, PAX5

Column: Supplementaryfile1.xlsx-3_CTAT_results-Unnamed_5
Genes (16): KRAS, ZEB2, NRAS, NF1, CSF3R, PTPN11, ID1, NSD2, PAX5, DUX4, ATM, FLT3, TCF3, CREBBP, IKZF1, TP53

Column: Supplementaryfile1.xlsx-4_STAR-Fusion_results-fusion_upstream_gene
Genes (42): EIF4E3, LRRC8B, PTS, CYTH1, PAX5, ABHD17B, FBXW7, ERG, VTI1A, LRBA, PFKFB3, PCDHGB2, USP22, GDAP1, P2RY8, NRIP1, ETV6, MEF2D, MBP, DUX4, RAD23A, BUB3, FOXO1, UMAD1, TCF3, PRKCH, H4C5, PPP2R2D, EIF4A1, NUDT11, KANSL1, SCAF8, SNAP47, PARG, HMGXB3, DBF4B, LIMD1, KRCC1, TFG, CXCR4, RNASET2, EP300
